Paper: PMC12222854 (part 5 of 8)
Source: Rummagene, which extracts columns of genes from supplementary tables. Genes are given as human symbols even where the study used another organism, and not in the table's order.

Column: 41598_2025_7579_MOESM5_ESM.xlsx-Cardiovascular-DDX11L1
Genes (2112): A1BG AADACL3 AARD ABCA1 ABCC12 ABCC9 ABCF1 ABCG8 ABHD10 ABHD16B ABLIM1 ABRA ACAD10 ACAP1 ACER1 ACKR1 ACKR3 ACKR5 ACOT7 ACOT8 ACOX2 ACSF2 ACSF3 ACTG2 ACTL7B ACTL9 ACY3 ADAM18 ADAMTS13 ADAMTS4 ADAMTS6 ADAMTS9 ADAMTSL1 ADCK1 ADCY3 ADCYAP1 ADGRE2 ADGRG4 ADGRG5 ADIG ADO ADORA1 ADPRHL1 ADRA1A AFF3 AGAP2 AGAP6 AGAP9 AGBL1 AGER AGT AGXT AHCY AIPL1 AJUBA AKAP13 AKR1B15 AKT2 ALDH3A1 ALG3 ALG8 ALKBH3 ALLC ALOX15B ALOX5AP ALPG ALPK2 ALX1 ALX4 AMBP AMER3 AMT ANAPC10 ANAPC15 ANGPTL8 ANK2 ANKRD42 ANKRD49 ANKRD7 ANPEP ANTXR1 ANXA6 ANXA9 AOC1 AOC2 AOC3 AOX1 AP3B1 APBB1IP APEX2 APOA1 APOB APOBEC2 APOBEC3A APOBEC3B APOBEC3C APOC1 APOC3 APOL1 APOL2 APOL3 APOL6 AQP1 AQP2 AQP6 AQP7 ARAP1 ARCN1 AREL1 ARFIP1 ARFIP2 ARGLU1 ARHGAP22 ARHGAP24 ARHGAP27 ARHGAP31 ARHGAP9 ARHGEF10L ARHGEF15 ARHGEF25 ARL11 ARMC12 ARMC3 ARMC9 ARMCX2 ARMCX3 ARMCX5 ARMCX5-GPRASP2 ARMCX6 ARPP21 ARSJ ART3 ARX ASB12 ASB2 ASB3 ASCC3 ASCL5 ASGR1 ASGR2 ASIC2 ASTN1 ASZ1 ATF6 ATG2A ATG4C ATL1 ATOH1 ATP2A1 ATP2B4 ATP5F1B ATP5MC2 ATP6V1B1 ATXN7L1 AURKC AVPR2 AWAT1 AXDND1 B3GALT5 B4GALNT2 BANP BARHL1 BATF BATF2 BCKDHA BCL6 BECN1 BEND4 BEND7 BEST1 BEX5 BHLHE22 BHMT BIRC3 BLK BLOC1S4 BLZF1 BMERB1 BOD1L2 BPI BPIFA3 BPIFB1 BPIFB3 BRD4 BRINP2 BRSK1 BRWD3 BSND BST2 BSX BTBD8 BTF3 BTN2A1 C10orf105 C10orf88 C10orf95 C11orf86 C11orf87 C12orf42 C12orf57 C13orf46 C16orf46 C17orf75 C18orf63 C19orf81 C19orf84 C1QA C1QL2 C1QL3 C1QTNF4 C1QTNF6 C1R C1RL C1S C1orf116 C1orf141 C1orf146 C1orf210 C1orf87 C20orf141 C22orf15 C3 C3orf22 C4A C4B C5orf34 C6orf141 C6orf15 CA3 CA9 CABP5 CACNA1S CACNA2D4 CACNG8 CALCA CALCB CALD1 CALHM1 CALML4 CALML5 CAMKK2 CAMKMT CAMP CAPN11 CAPN12 CAPN2 CAPN9 CAPS2 CARD14 CARHSP1 CARS1 CARTPT CASKIN2 CASP8 CAST CATIP CAV1 CAV3 CBS CBX5 CCDC126 CCDC152 CCDC167 CCDC174 CCDC184 CCDC188 CCDC194 CCDC197 CCDC200 CCDC27 CCDC30 CCDC60 CCDC69 CCDC81 CCDC89 CCER1 CCK CCKBR CCL21 CCL22 CCL28 CCM2L CCN4 CCN5 CCNB1 CCNB3 CCNT1 CCR4 CCR7 CCRL2 CCSER2 CCT8 CD177 CD244 CD300A CD300H CD33 CD34 CD5 CD52 CD59 CD6 CD68 CD70 CD72 CD79A CD79B CD81 CDADC1 CDC123 CDC14C CDC42EP5 CDH16 CDH23 CDH6 CDHR2 CDKAL1 CDKN1A CDO1 CDRT15 CDX2 CEACAM1 CEACAM4 CEL CELA3A CENPE CENPVL3 CEP15 CEP295NL CEP70 CES1 CETN1 CFAP157 CFAP206 CFAP298-TCP10L CFAP300 CFAP57 CFAP69 CFAP70 CFAP95 CFB CFLAR CFP CFTR CGB3 CGB5 CGB8 CH25H CHAC2 CHCHD1 CHCHD5 CHD2 CHEK1 CHIC1 CHM CHRNA9 CHRNB1 CHRNB3 CHRNE CHST8 CIDEC CILK1 CILP CIMIP2B CKLF CKLF-CMTM1 CKMT2 CLCN1 CLCNKA CLDN12 CLEC14A CLEC17A CLEC20A CLEC4F CLEC4G CLP1 CLVS1 CLXN CMSS1 CMTM5 CMYA5 CNDP1 CNFN CNN1 CNPY1 CNRIP1 CNTN2 CNTNAP5 CNTRL COG3 COG4 COG7 COL11A1 COL13A1 COL1A2 COL21A1 COL22A1 COL25A1 COL26A1 COLGALT2 COLQ COPS4 COPS7A COPS8 COX14 COX17 COX7A2 COX7A2L COXFA4L2 CPA6 CPED1 CPNE6 CRADD CRCP CREB3L3 CRHR2 CRIPTO3 CROCC CRX CRYBB1 CSAG1 CSDC2 CSE1L CSF1 CSF2 CSF2RB CSF3 CSF3R CST5 CST9 CST9L CSTF3 CT45A9 CTAGE1 CTAGE15 CTAGE6 CTAGE8 CTRC CTRL CTSW CUL5 CUZD1 CWC25 CWC27 CWF19L1 CXCL5 CXCL6 CXCR3 CXXC4 CYB561 CYP11A1 CYP11B1 CYP21A2 CYP2D6 CYP2D7 CYP4F11 CYP7B1 CYTH4 CYTL1 DAB2IP DAD1 DAO DARS2 DBN1 DBX1 DCAF13 DCAF8 DCAKD DCC DCDC1 DCHS1 DCLK1 DCLRE1C DCST1 DCST2 DCSTAMP DDC DDI1 DDO DEPP1 DGKZ DGLUCY DHFR2 DHPS DHRS3 DHX15 DHX38 DIAPH2 DIAPH3 DIPK2B DIRAS2 DLC1 DLD DMD DMRT2 DMRT3 DMRTA1 DNAAF6 DNAH1 DNAH17 DNAH9 DNAI2 DNAJA4 DNAJB4 DNAJB8 DNAJC14 DNAJC2 DNAJC24 DNAJC5G DNAJC8 DNASE2 DNHD1 DNTTIP2 DOK4 DPAGT1 DPM1 DPM3 DPPA5 DPY30 DRC1 DRC11 DRC12 DRC7 DRGX DSCAM DSCAML1 DSE DTNA DTX3 DUSP11 DUSP12 DUSP29 DYNC2H1 DYNLRB2 DYNLT5 DYRK4 EBNA1BP2 ECHDC1 ECM1 ECSCR EDN1 EDN3 EEF1AKMT2 EEF1AKMT4 EFCAB12 EFHC2 EFHD1 EFNB1 EHD3 EID1 EID2 EIF1AY EIF2S3B EIF3H EIF4EBP3 ELAC2 ELF3 ELF5 EMC3 EN1 ENDOG ENDOU ENO4 ENTHD1 ENTREP1 ENY2 EPC1 EPHA1 EPHA10 EPHA3 EPX ERAL1 ERBB2 ERCC6L ERG ERICH6B ERLEC1 ERLN ERVH48-1 ETNPPL ETV3L EVX1 EXO1 EXOSC5 EXTL1 EZHIP F2 FAM110D FAM111B FAM120C FAM133A FAM13A FAM149A FAM167B FAM174B FAM236B FAM237A FAM25A FAM32A FAM3D FAM78A FAM9B FANCD2 FAXDC2 FBLIM1 FCER1G FCF1 FCGBP FCGRT FCMR FCN2 FCN3 FDPS FDXR FERMT3 FFAR3 FFAR4 FGD2 FGD3 FGF10 FGF17 FGFBP2 FGFR4 FHL1 FKBP6 FLI1 FLT3LG FMO1 FMO4 FOLR3 FOXB1 FOXC2 FOXL1 FOXN1 FOXO4 FOXS1 FREM2 FRMD4A FRMPD2 FSAF1 FSTL5 FTCD FUBP1 FUCA2 FUT2 FYB2 FYTTD1 GAB4 GABBR1 GABRA2 GABRA5 GABRP GADL1 GAGE12C GAGE12D GAGE12F GAGE12H GAGE12I GAGE13 GAL3ST1 GAL3ST4 GALK2 GALR3 GANC GAP43 GAPDHS GAS2L2 GAS2L3 GAS7 GASK1A GAST GATA4 GATB GBP2 GCM2 GCNT7 GDAP1L1 GDF15 GDF2 GDF5 GDPD2 GEMIN2 GEMIN7 GET1 GFM2 GFRA1 GFRA4 GGT6 GGTLC1 GGTLC2 GH1 GHRHR GIMAP7 GIMAP8 GIPR GJA1 GJB1 GJB4 GJC3 GJD3 GK2 GLA GLI1 GLIPR1L2 GLIS2 GLMP GLP2R GLRA3 GLTPD2 GLUD2 GLYATL1 GMCL2 GMFG GMPR2 GNA15 GNAT1 GNG11 GNG14 GNG8 GNRH2 GORAB GOT1 GPATCH11 GPATCH2L GPBAR1 GPC6 GPHA2 GPN2 GPR158 GPR17 GPR35 GPR37L1 GPR42 GPR50 GPR62 GPR68 GPRIN2 GRAP GRAPL GRB7 GRIA1 GRIA4 GRID2 GRIP2 GRK7 GRM1 GRM4 GRM5 GRP GSDMA GSG1L2 GSPT2 GSTA4 GSTT4 GTF2E1 GTF2IRD2 GTF2IRD2B GUCA2B H1-8 H2AC18 H2AC19 H2AC20 H2AC6 H2BC10 H2BC18 H2BC21 H2BC5 H2BC9 H2BW1 H3C14 H3C15 H3C8 H4C14 H4C15 H4C6 H4C9 HAND2 HAP1 HAPLN4 HARS2 HAS1 HAX1 HBZ HCK HDGFL1 HDX HEATR1 HEATR5B HEATR6 HECA HELT HENMT1 HERC6 HFE HIF1AN HIF3A HIPK4 HLA-DOA HLF HM13 HMCN1 HMGN5 HNF1B HORMAD2 HOXA2 HOXA3 HOXA6 HOXA7 HOXB1 HOXB13 HOXB3 HOXB5 HOXB6 HOXB7 HOXC5 HOXD12 HOXD9 HPD HPGD HRH1 HS6ST2 HSD17B1 HSFX1 HSFX2 HSPA4 HSPB7 HSPH1 HTR1E HTR2C HTR3A HTR5A HUS1B HYAL1 HYCC1 HYDIN ICAM2 ICAM4 IDH3B IFI16 IFI27 IFI35 IFITM1 IFITM2 IFNGR2 IFNL3 IFRD1 IFT52 IGFBP1 IGFN1 IGLON5 IGSF1 IGSF21 IGSF22 IGSF6 IKBKG IL12RB1 IL17B IL18BP IL1B IL1RAP IL1RN IL27 IL3 IL34 IL4I1 IMMP1L IMPA1 ING4 INHBE INO80B INTS2 INTS8 IRF5 IRF9 IRGC ISLR ISY1-RAB43 ITGA1 ITGAX ITGBL1 ITIH3 ITM2A ITPRIP IZUMO1 IZUMO2 JAM2 JPH2 JPH3 KBTBD12 KBTBD6 KCNE5 KCNG4 KCNH7 KCNIP1 KCNIP3 KCNJ4 KCNJ8 KCNMA1 KCNMB1 KCNN2 KCNN3 KCTD2 KHDC1 KIAA0513 KIAA1671 KIF18A KIFBP KIFC3 KIR2DL1 KIR2DS4 KIR3DL1 KIR3DL2 KIR3DL3 KISS1 KLF17 KLF8 KLHDC4 KLHDC7A KLHL33 KLHL35 KLK1 KLK14 KLK2 KLK3 KLK4 KLK5 KLK7 KLKB1 KNCN KNL1 KNSTRN KRABD4 KRABD5 KRT13 KRT14 KRT15 KRT3 KRT31 KRT33A KRT33B KRT34 KRT35 KRT9 KRTAP10-11 KRTAP10-7 KRTAP2-1 KRTAP4-16 KRTAP5-10 KRTAP5-3 KRTAP5-4 KRTDAP KYAT1 L1CAM L3MBTL3 LAG3 LAIR1 LAMA2 LAMA4 LAMB3 LANCL2 LAPTM5 LASP1NB LBP LCE1A LCE1F LCE3B LCN2 LDHC LDLRAD4 LEFTY1 LEFTY2 LEO1 LGALS7 LGALS7B LGALS9 LGR5 LIAS LIF LILRA2 LILRB3 LIMA1 LIMCH1 LIMS2 LIMS3 LIMS4 LIN28A LINGO1 LIPJ LOC100533997 LOC122455340 LOC122455342 LOC728743 LOXHD1 LPIN1 LRGUK LRIF1 LRIG1 LRPPRC LRRC15 LRRC25 LRRC37A LRRC37A2 LRRC3B LRRC49 LRRC4B LRRN4CL LRTM2 LSMEM2 LTA LTA4H LTB LTBP1 LTF LTK LTV1 LVRN LY6G5B LYRM1 LYSMD1 LZTFL1 MACF1 MAGEA1 MAGEA12 MAGEA2 MAGEA2B MAGEA9B MAGEB17 MAGEC1 MAGEH1 MAMDC2 MANEAL MAP1LC3B2 MAP2K5 MAPK10 MARK3 MARK4 MARS1 MATK MB MBP MBTPS2 MCCD1 MCM8 MCTS1 MDH1 MDP1 MECOM MED25 MED28 MED30 MED4 MEF2D MEIKIN MEIOSIN MEPE MEST METTL14 METTL15 METTL24 MFAP4 MGAT5B MGP MGST2 MICA MICAL2 MICB MICU3 MID1IP1 MLF1 MLH1 MLKL MLXIPL MMACHC MOB3B MORC1 MORN2 MOS MOSPD3 MOV10 MOV10L1 MPG MPL MPZL3 MRE11 MRFAP1 MRFAP1L1 MRGPRG MRPL1 MRPL3 MRPL50 MRPL58 MRPS15 MRPS18B MRPS21 MRPS25 MRRF MRS2 MRTFB MSANTD1 MSH4 MSMP MSTO1 MT1B MT1E MTERF1 MTFMT MTIF2 MTLN MTMR11 MTMR8 MTREX MTTP MUC3A MUC4 MUC5AC MUCL3 MVB12A MVP MX1 MX2 MXRA7 MYBPHL MYC MYCN MYEOV MYH3 MYH6 MYH7 MYL2 MYL3 MYL7 MYLK2 MYO15A MYO18B MYO1F MYO1G MYOM2 MYOM3 MYOZ1 NAALAD2 NACA NANOS2 NAP1L3 NARS1 NAT10 NAXD NBDY NBN NBPF11 NCAM1 NCF1 NCR1 NCR2 NDC80 NDST1 NDUFA1 NDUFAF1 NDUFC2 NDUFS5 NECAP1 NEDD8-MDP1 NES NEU4 NEURL3 NEUROD1 NEUROD2 NFE2 NFIX NFKBIZ NGEF NHLH1 NIBAN3 NIF3L1 NIPAL2 NKAPD1 NKX2-2 NKX6-3 NLGN3 NLRP3 NMBR NME7 NME9 NMRK2 NMT1 NMUR2 NOCT NODAL NOL12 NOL6 NOP10 NOP53 NOP58 NOS3 NOTCH4 NPAS4 NPFFR2 NPHS1 NPIPA2 NPIPA3 NPLOC4 NPM3 NPPA NR0B2 NR2C2AP NR2F1 NRL NRXN3 NSA2 NSRP1 NSUN3 NT5DC4 NTF3 NTNG1 NTRK2 NTRK3 NUDT12 NUDT15 NUDT17 NUDT19 NUDT5 NUF2 NUP58 NUP62CL NUP88 NUPR1 NUTM1 OAS2 OCSTAMP ODF4 OLFM3 OLFML3 OLIG3 OMP OPN1LW OPN1MW OPN1MW2 OPRM1 OPTC OR10S1 OR14A2 OR2L13 OR3A2 OR51D1 OR52N2 OR6B2 OR6B3 ORC5 OSGEP OSR1 OTOP3 OTUD3 OXA1L OXSM P2RX1 P3R3URF PABIR3 PABPC5 PACRGL PADI1 PADI3 PADI4 PADI6 PAFAH2 PAGE4 PAH PAN2 PANX3 PAX7 PAX8 PAX9 PBDC1 PBLD PCCB PCDH11Y PCDH12 PCDH18 PCDH8 PCDHGB4 PCDHGB5 PCDHGB6 PCDHGC3 PCDHGC5 PCOLCE PCP4 PCP4L1 PCSK1 PCSK2 PCYT1B PDE4B PDE4D PDE4DIP PDE6B PDGFRA PDGFRB PDPN PDYN PDZD9 PDZK1IP1 PDZRN4 PEBP4 PEX3 PFDN1 PFDN5 PFDN6 PFKP PGAM2 PGLYRP2 PGLYRP4 PHGDH PHGR1 PHYHD1 PHYHIP PIF1 PIGB PIGBOS1 PIGT PIH1D2 PIK3R4 PIN4 PIR PITPNM2 PKD1L2 PKD2L1 PLA2G2E PLA2G3 PLCD4 PLD4 PLEKHA4 PLEKHA6 PLEKHB1 PLEKHG4 PLEKHM3 PLK1 PLK4 PLPP7 PLPPR1 PLVAP PMIS2 PMVK PNLDC1 PNLIPRP2 PNMA8A PNOC POLR1F POLR2J2 POLR3B POLR3C POM121 POM121L12 PON1 PON3 POTEF POTEH POTEJ POTEM POU2AF3 POU2F3 POU4F1 POU5F1B PPIL3 PPP1R10 PPP1R14D PPP1R15B PPP1R17 PPP1R1C PPP1R8 PPP2R5C PPP3R2 PRAC1 PRAC2 PRAM1 PRCC PRDM1 PRDM11 PRDM6 PREPL PRIM1 PRIM2 PRKAR1A PRM1 PRM2 PRND PROC PROX1 PROZ PRPF19 PRPF38B PRPSAP1 PRPSAP2 PRR15L PRR20A PRR20B PRR20C PRR20D PRR20E PRR20G PRR23E PRRX1 PRSS33 PRSS53 PRSS55 PRSS56 PRTN3 PSD4 PSENEN PSG1 PSG2 PSG4 PSG6 PSG7 PSG8 PSG9 PSKH2 PSMB10 PSMB11 PSMD3 PSMD5 PSMD6 PSMD7 PSORS1C1 PTCH1 PTGFR PTGIR PTGS1 PTH1R PTN PYGM QARS1 QRFP QRSL1 R3HDML RAB17 RAB18 RAB29 RAB30 RAB38 RAB3C RAB3GAP1 RAB40AL RAB41 RAB6C RAB6D RABL2A RABL3 RAI2 RAPGEF5 RARA RARS1 RASGRP4 RBBP5 RBBP9 RBFOX2 RBM18 RBM19 RBM25 RBM28 RBM3 RBM34 RBM39 RBM41 RBM46 RBM6 RBMY1B RBMY1D RBMY1E RBMY1F RBMY1J RDH5 RDM1 REC114 REC8 RECQL5 REPIN1 RERG RETN RFC3 RFX4 RFX5 RGS10 RGS3 RGS5 RGS7BP RHCG RHO RIGI RIMBP2 RIMBP3 RIMBP3C RINT1 RIOK2 RIPPLY1 RLBP1 RLIG1 RLN3 RNASEH2C RNASEL RNF111 RNF112 RNF113A RNF169 RNF185 RNF39 RNF40 RNF43 RNF5 RNF7 ROBO2 ROBO4 RORC RPA2 RPAIN RPEL1 RPF1 RPL21 RPL23 RPL24 RPL34 RPL37 RPL37A RPL5 RPL9 RPS12 RPS18 RPS29 RPS6 RPS6KC1 RPS7 RPS9 RPSA2 RRP12 RSL1D1 RSPH4A RSPH9 RTBDN RTL1 RTL4 RTN2 RTN4IP1 RTRAF RTTN RUNX1T1 RXFP4 S100A14 S100A3 S100A5 S100B S1PR3 SACK1A SACS SAE1 SAMD13 SAP30BP SARS2 SATL1 SBSN SCARA5 SCARF1 SCART1 SCGB1C1 SCGB1D1 SCGB1D2 SCGN SCIMP SCIN SCN4A SCN7A SCNM1 SCNN1D SCT SDHAF3 SEBOX SEC14L1 SEC14L3 SELENBP1 SELPLG SEMA4A SEMA5B SEMA6B SEMA6D SEPTIN1 SERBP1 SERPINA1 SERPINA5 SERPINF1 SERPING1 SETD4 SETDB1 SF3B3 SFPQ SFT2D3 SFTPA2 SGCA SGIP1 SGMS2 SH2B2 SH2D7 SH3BGRL SH3TC2 SHC4 SHF SHISA7 SHISAL1 SHLD3 SHOC1 SHOX SHOX2 SHPRH SHROOM4 SIGLEC12 SIGLEC15 SIGLEC5 SIGLEC7 SIGLEC8 SIGLEC9 SIKE1 SIRPB2 SIRT2 SIX6 SLAMF9 SLC15A3 SLC16A11 SLC17A8 SLC18A1 SLC18B1 SLC1A5 SLC22A11 SLC22A14 SLC22A23 SLC22A6 SLC22A7 SLC22A8 SLC25A31 SLC25A32 SLC25A44 SLC25A45 SLC25A48 SLC25A52 SLC25A53 SLC26A1 SLC26A2 SLC26A4 SLC26A9 SLC27A5 SLC28A1 SLC2A5 SLC2A9 SLC33A1 SLC35A2 SLC38A11 SLC38A4 SLC38A5 SLC38A9 SLC39A12 SLC39A2 SLC41A3 SLC4A1 SLC50A1 SLC52A3 SLC6A16 SLC6A7 SLC7A9 SLC8A2 SLFN11 SLFN12 SLITRK3 SMIM33 SMIM35 SMPDL3B SNAP23 SNAP25 SNCG SNRPD1 SNRPF SNURF SOCS2 SOFU1 SOST SOX14 SOX15 SOX4 SP100 SP110 SP7 SP8 SPAAR SPACA5 SPAG17 SPATA12 SPATA13 SPATA18 SPATA31C2 SPATA6L SPATA9 SPATC1 SPATC1L SPDYC SPEF1 SPEF2 SPEGNB SPG11 SPHKAP SPINK4 SPMIP8 SPMIP9 SPOCK2 SPOCK3 SPON1 SPRYD4 SRA1 SRC SRGAP3 SRPRB SRRM5 SRSF8 SSC4D SSPN SSR2 SSTR1 ST18 STAM STAM2 STAP2 STARD10 STAT5A STEAP1 STEAP4 STH STIL STK11IP STMND1 STRA6 STT3A STX1B STYK1 SULT1A2 SULT1A3 SULT1A4 SULT1B1 SUPT16H SUPT20HL2 SYAP1 SYCE1 SYCN SYSRN SYT1 SYT17 TACC1 TACR2 TACR3 TAF1 TAF12 TAF1C TAF7 TAL1 TARS2 TBATA TBC1D19 TBC1D2 TBC1D28 TBC1D3B TBC1D3F TBC1D3G TBC1D3H TBC1D3I TBC1D3L TBC1D8B TBCK TBL1X TBX18 TCAF1 TCEAL8 TCEAL9 TCF23 TCL1B TCN2 TCP10L TCP11X1 TCP11X2 TDRD1 TDRD15 TEKT1 TEKTIP1 TENT2 TERB1 TEX12 TEX13D TEX19 TEX2 TEX26 TEX29 TEX44 TEX48 TFAP2E TFCP2 TFF1 TFF2 TFF3 TFR2 TGM1 THAP10 THAP4 THBS2 THOC3 THSD7A TIAL1 TIE1 TIGD4 TIMM10B TIMM23 TK2 TLCD3B TLDC2 TLL1 TLL2 TLR9 TM4SF1 TMC2 TMEM102 TMEM106A TMEM114 TMEM119 TMEM126A TMEM14A TMEM161B TMEM196 TMEM233 TMEM238L TMEM239 TMEM242 TMEM248 TMEM26 TMEM273 TMEM33 TMEM35A TMEM39A TMEM40 TMEM42 TMEM89 TMEM92 TMF1 TMOD3 TMOD4 TMPRSS12 TMPRSS13 TMSB15A TMSB15B TMT1B TNC TNFRSF13B TNFRSF1A TNNC2 TNRC18 TNRC6A TNS1 TNXB TOGARAM2 TOLLIP TOMM40L TOR1A TP53 TP53TG3 TP53TG3B TP53TG3C TP53TG3D TPD52L1 TPH1 TPH2 TPRX1 TPRX2 TPX2 TRAIP TRAM1L1 TREH TREM2 TREML4 TRIB3 TRIM17 TRIM2 TRIM23 TRIM27 TRIM29 TRIM36 TRIM58 TRIM6 TRIM6-TRIM34 TRIM61 TRIP11 TRMT10A TRMT2B TRMT6 TRPA1 TRPC3 TRPC5 TRPC6 TRPV1 TSLIG2 TSNAX TSPAN10 TSPAN12 TSPOAP1 TSPYL5 TSSK1B TTC33 TTLL2 TUBA1A TUBA3C TUBA4B TUBGCP3 TUFT1 TULP1 TUSC2 TVP23A TXLNB TXNL4B TYROBP TYSND1 U2AF1L4 U2SURP UBASH3A UBE2L3 UBE2U UBE4A UBLCP1 UBN2 UBOX5 UBR1 UBR2 UBXN4 UCMA UGT3A2 UNC13C UNC45A UNC45B UPK1A UPK2 UPK3BL1 UPK3BL2 UPRT UQCC1 UQCC3 USE1 USP18 USP51 UTY VAV1 VCAN VCP VDAC1 VGLL4 VILL VIPR2 VKORC1 VMO1 VMP1 VPREB1 VPS45 VPS50 VRTN VSIG10L2 VSNL1 VSX1 VSX2 VTA1 VWA5A VWA5B1 WDPCP WDR13 WDR19 WDR46 WDR5 WDR5B WDR7 WDR74 WFDC1 WFIKKN2 WHR1 WHRN WNT2B WNT5A WT1 WWOX XAGE3 XAGE5 XIAP XKR6 XKRX XPNPEP2 XPOT XTBD1 XXYLT1 YEATS4 YKT6 YPEL4 ZBP1 ZBTB33 ZBTB40 ZBTB8B ZC3H6 ZC3H7B ZC3HAV1 ZCCHC12 ZCCHC8 ZDBF2 ZDHHC1 ZDHHC15 ZDHHC19 ZFHX2 ZFP37 ZFP57 ZFX ZFYVE16 ZFYVE26 ZGLP1 ZIC1 ZIM2 ZKSCAN8 ZMYM3 ZMYND8 ZNF106 ZNF132 ZNF134 ZNF136 ZNF138 ZNF14 ZNF155 ZNF160 ZNF17 ZNF182 ZNF184 ZNF189 ZNF221 ZNF223 ZNF230 ZNF233 ZNF234 ZNF253 ZNF266 ZNF268 ZNF273 ZNF280B ZNF280C ZNF283 ZNF302 ZNF311 ZNF317 ZNF331 ZNF343 ZNF345 ZNF346 ZNF350 ZNF385D ZNF43 ZNF439 ZNF45 ZNF454 ZNF486 ZNF501 ZNF530 ZNF534 ZNF540 ZNF543 ZNF550 ZNF558 ZNF573 ZNF578 ZNF582 ZNF587 ZNF587B ZNF613 ZNF619 ZNF620 ZNF630 ZNF649 ZNF665 ZNF671 ZNF677 ZNF681 ZNF684 ZNF69 ZNF708 ZNF711 ZNF724 ZNF729 ZNF730 ZNF735 ZNF737 ZNF738 ZNF750 ZNF763 ZNF777 ZNF790 ZNF804A ZNF81 ZNF830 ZNF836 ZNF875 ZNF880 ZNF883 ZNF92 ZNF99 ZNG1B ZNG1E ZNG1F ZP1 ZRANB2 ZSCAN12 ZSCAN16 ZSCAN22 ZSCAN23 ZSWIM1 ZSWIM3 ZWINT

Column: 41598_2025_7579_MOESM5_ESM.xlsx-Digestive_tract-DDX11L1
Genes (1973): A1BG AAR2 AASDH ABCA1 ABCC12 ABCC9 ABCG8 ABHD10 ABT1 ACAD10 ACAP1 ACKR3 ACKR5 ACOT7 ACOT8 ACOX2 ACSF2 ACTG2 ACTL10 ACTL7B ACTL9 ACY3 ADAMTS13 ADAMTS6 ADAMTS9 ADCK1 ADCYAP1 ADGRE2 ADGRG4 ADGRG5 ADIG ADO ADORA1 ADPRHL1 ADRA1A AFG2B AGAP2 AGAP6 AGAP9 AGBL1 AGER AGT AGXT AHCY AIPL1 AJUBA AKAP12 AKAP13 AKNA AKR1B15 AKR7L AKT2 ALDH3A1 ALG3 ALG8 ALKBH3 ALLC ALOX15B ALPG ALPK2 ALX4 AMBP AMT ANAPC15 ANGPTL8 ANK2 ANKRD40CL ANKRD42 ANKRD49 ANPEP ANTXR1 ANXA6 ANXA9 AOC1 AOC2 AOC3 AOX1 AP3B1 APBB1IP APEX1 APEX2 APOA1 APOB APOBEC3A APOBEC3B APOBEC3C APOC1 APOC3 APOL6 AQP1 AQP2 AQP6 AQP7 ARAP1 ARCN1 AREL1 ARFIP1 ARFIP2 ARGLU1 ARHGAP22 ARHGAP24 ARHGAP27 ARHGAP31 ARHGAP9 ARHGEF10L ARHGEF25 ARMC12 ARMC3 ARMC9 ARMCX3 ARPP21 ARSJ ART3 ARX ASB2 ASB3 ASCC3 ASCL5 ASGR2 ASIC2 ASMT ASTN1 ASZ1 ATG2A ATL1 ATOH1 ATP2A1 ATP5F1B ATP5MC2 ATP5MG ATP6V1B1 AURKC AVPR2 AXDND1 AZGP1 B3GALT5 B4GALNT2 BANP BARHL1 BATF BCKDHA BCL6 BECN1 BEND4 BEST1 BHLHE22 BIRC3 BLOC1S4 BMERB1 BMP3 BOD1L2 BPI BPIFB1 BPIFB3 BRD4 BRD8 BRINP2 BRSK1 BSND BST2 BSX BTBD8 BTF3 C10orf105 C10orf88 C10orf95 C11orf58 C11orf86 C11orf87 C12orf42 C12orf57 C13orf46 C16orf46 C17orf75 C18orf63 C19orf81 C19orf84 C1QA C1QL2 C1QL3 C1QTNF4 C1QTNF6 C1QTNF9 C1R C1RL C1orf116 C1orf146 C1orf210 C1orf87 C20orf141 C20orf203 C21orf58 C22orf15 C3 C4B C5orf34 C5orf58 C6orf141 CA3 CA9 CACNA1S CACNA2D4 CACNG8 CALCA CALCB CALHM1 CALML4 CALML5 CAMKK2 CAMKMT CAMP CAPN12 CAPN13 CAPN2 CAPN9 CAPS2 CARD14 CARHSP1 CARS1 CARTPT CASKIN2 CASP8 CATIP CAV1 CAV3 CBS CBX5 CCDC120 CCDC126 CCDC152 CCDC163 CCDC167 CCDC174 CCDC175 CCDC184 CCDC188 CCDC197 CCDC200 CCDC33 CCDC43 CCDC69 CCDC7 CCER1 CCK CCKBR CCL22 CCL26 CCN5 CCNB1 CCNL1 CCNT1 CCR7 CCRL2 CCT3 CCT8 CD300A CD300H CD33 CD34 CD5 CD6 CD68 CD70 CD79A CD79B CD81 CDADC1 CDC123 CDC42EP5 CDC5L CDH16 CDH23 CDH6 CDHR2 CDKAL1 CDKN1A CDO1 CDX2 CEACAM1 CEACAM18 CEACAM4 CEL CELA3A CELF3 CENPE CENPI CENPL CENPVL3 CEP15 CEP70 CES1 CES3 CETN1 CETP CFAP157 CFAP206 CFAP298-TCP10L CFAP300 CFAP36 CFAP57 CFAP69 CFAP70 CFAP95 CFB CFP CFTR CGB3 CGB5 CGB8 CH25H CHAC2 CHCHD1 CHCHD3 CHCHD5 CHEK1 CHIC1 CHIT1 CHRNB1 CHRNE CHST5 CHST8 CIDEC CILP CIMIP2B CKLF CKLF-CMTM1 CKMT2 CLCNKA CLDN12 CLEC14A CLEC17A CLP1 CLVS1 CLXN CMTM5 CMYA5 CNDP1 CNFN CNN1 CNPY1 CNTN2 CNTNAP5 CNTRL COG3 COG4 COG7 COL11A1 COL13A1 COL1A2 COL21A1 COL22A1 COL25A1 COL26A1 COLGALT2 COPS4 COPS7A COPS8 COQ5 COX14 COX17 COX7A2 COX7A2L COX8A COXFA4 COXFA4L2 CPED1 CPHXL CPNE6 CRADD CRCP CREB3L3 CRHR2 CROCC CRYBB1 CSAG1 CSDC2 CSE1L CSF1 CSF2 CSF2RB CSF3 CSF3R CSMD3 CST5 CST9 CSTF3 CT45A1 CT55 CTAGE15 CTAGE6 CTRC CTSE CTSW CUEDC1 CUL5 CWC25 CWC27 CWF19L1 CXCL5 CXCR3 CXXC4 CYB561 CYP11A1 CYP11B1 CYP27B1 CYP27C1 CYP2D6 CYP2D7 CYP2F1 CYP4F11 CYP7B1 CYTH1 CYTH4 CYTL1 DAB2IP DACH1 DAD1 DAO DARS2 DBN1 DBX1 DCAF13 DCAF8 DCAKD DCDC1 DCHS1 DCLK1 DCLRE1C DCST1 DCST2 DDC DDI1 DDO DDX11 DDX60L DEPDC1B DEPP1 DGKZ DGLUCY DHFR2 DHPS DHRS7B DHX15 DHX38 DIAPH2 DIAPH3 DIMT1 DIRAS2 DIRAS3 DLD DMD DMRT2 DMRT3 DMRTA1 DNAAF6 DNAH17 DNAH9 DNAI2 DNAJA4 DNAJB4 DNAJB8 DNAJC14 DNAJC2 DNAJC24 DNAJC5G DNASE2 DOK4 DPAGT1 DPM1 DPM3 DPPA5 DPY30 DRC11 DRC12 DRC7 DRGX DSCAML1 DSE DTX3 DUS3L DUSP11 DUSP12 DUSP29 DYNLRB2 DYRK4 EAF1 EBNA1BP2 ECHDC1 EDN1 EDN3 EEF1AKMT2 EEF1AKMT4 EFCAB12 EFHC2 EFHD1 EFNB1 EGFL8 EHD3 EID1 EIF2B1 EIF2S3B EIF4EBP3 ELF3 ELOVL6 EMC3 EMSY EN1 ENDOG ENO4 ENPP2 ENTHD1 ENTREP1 EPHA1 EPHA10 EPHA3 EPX ERBB2 ERCC6L ERICH4 ERICH6B ERLEC1 ERLN ERP27 ETAA1 ETFB ETNPPL ETV2 ETV3L EVX1 EXO1 EXOSC5 EXTL1 EZHIP F2 FAM111B FAM120C FAM13A FAM174B FAM237A FAM25A FAM32A FAM3D FAM9A FAM9B FANCD2 FBLIM1 FCER1G FCF1 FCGBP FCGRT FCMR FCN2 FDPS FDXR FERMT3 FFAR4 FGD2 FGD3 FGF10 FGF17 FGFR4 FHL1 FIRRM FKBP6 FLI1 FLT3LG FMO1 FOLR1 FOXC2 FOXL1 FOXN1 FOXS1 FREM2 FRG1 FSAF1 FSTL5 FTCD FUBP1 FUCA2 FUT2 FYB2 FYTTD1 GAB4 GABBR1 GABPB2 GABRA2 GABRA5 GADL1 GAGE12C GAGE12D GAGE12F GAGE12H GAGE12I GAGE13 GAL3ST1 GAL3ST4 GALK2 GALNT8 GALR3 GANC GAPDHS GAS2L2 GAS2L3 GASK1A GATA1 GATA4 GBP2 GCNT7 GDAP1L1 GDF15 GDF2 GDPD2 GEM GEMIN2 GEMIN7 GET1 GFM2 GFRA4 GGT6 GGTLC2 GH1 GHRHR GIMAP7 GIMAP8 GIPR GJB1 GJB4 GJC3 GJD3 GLA GLI1 GLIPR1L2 GLIS2 GLOD5 GLRA1 GLRA3 GLTPD2 GLUD2 GLYATL1 GMCL2 GMFG GMPR2 GNA15 GNAT1 GNG11 GNG14 GNG8 GNPAT GNRH2 GOLGA6A GOLGA6B GOLGA6D GOLGA6L10 GOLGA6L2 GOLPH3L GORAB GOT1 GOT2 GP5 GP6 GP9 GPATCH11 GPATCH2L GPBAR1 GPN2 GPR150 GPR158 GPR17 GPR35 GPR37L1 GPR42 GPR50 GPR62 GPR87 GPRIN2 GPX2 GRAP GRAPL GRB7 GRIA4 GRID2 GRIP2 GRM1 GRM4 GSG1L2 GSPT2 GSTA4 GSTT4 GTF2E1 GTF2H3 GTF2H4 GTF2IRD2 GTF2IRD2B GTF3C2 GTPBP8 GUCA2B H1-4 H1-8 H2AC20 H2BC10 H2BC5 H2BC9 H2BW1 H3C14 H3C15 H3C8 H3Y1 H4C11 H4C12 H4C14 H4C15 HAND2 HAP1 HAPLN4 HARS2 HAS1 HAX1 HCK HDX HEATR1 HEATR5B HEATR6 HECA HELT HENMT1 HFE HIF1AN HIF3A HINT3 HIPK4 HLA-DOA HLF HM13 HMCN1 HMGN5 HNF1A HNF1B HORMAD2 HOXA3 HOXA6 HOXA7 HOXB1 HOXB13 HOXB5 HOXB7 HOXC5 HOXD12 HOXD9 HPD HPGD HRCT1 HRH1 HSD17B1 HSFX1 HSFX2 HSH2D HSPA4 HSPB7 HSPH1 HTR1E HTR2C HTR3A HTR5A HYAL1 HYCC1 HYDIN ICAM4 IDH3B IFI16 IFI27 IFI35 IFITM1 IFITM2 IFNAR1 IFNL3 IFRD1 IFT52 IGFN1 IGSF1 IGSF21 IKBKG IL17B IL1RAP IL23A IL27 IL2RB IL3 IL34 IL4I1 IMMP1L IMPA1 ING4 INHBE INO80B INO80D INTS2 INTS8 IRAG1 IRF5 IRF9 IRGC ISLR ISX ISY1-RAB43 ITFG2 ITGA1 ITGBL1 ITM2A ITPK1 IWS1 IZUMO2 JAM2 JPH2 KBTBD12 KCNA1 KCNE5 KCNF1 KCNIP3 KCNJ4 KCNJ8 KCNK10 KCNMA1 KCNMB1 KCNN2 KDM5C KHDC1 KIAA0513 KIAA1143 KIAA1671 KIF15 KIF18A KIF20A KIFBP KIFC3 KIR2DL3 KIR2DS4 KISS1 KLF17 KLF8 KLHDC7A KLHL35 KLK1 KLK14 KLK3 KLK4 KLK5 KLK7 KLKB1 KNCN KNSTRN KRABD4 KRT14 KRT15 KRT20 KRT3 KRT31 KRT33A KRT34 KRT5 KRT78 KRT9 KRTAP10-11 KRTAP10-7 KRTAP2-1 KRTAP3-1 KRTAP4-1 KRTAP4-16 KRTAP4-4 KRTAP4-5 KRTAP4-7 KRTAP5-10 KRTAP5-3 KRTAP5-4 KRTAP9-4 KYAT1 L1CAM L3MBTL3 LAG3 LAIR1 LAMA4 LAMB3 LANCL2 LAPTM5 LBP LCE1A LCE1E LCE3B LCN2 LDAH LEFTY1 LEFTY2 LENEP LEO1 LGALS7 LGALS7B LGALS9 LGALS9B LGALS9C LGR5 LIAS LIF LILRA2 LILRB3 LIMS2 LIN28A LINGO1 LIPJ LMTK2 LOC100533997 LOC122455340 LOXHD1 LPIN1 LRG1 LRIF1 LRRC15 LRRC25 LRRC3B LRRC49 LRRC4B LRRIQ1 LRRN4 LRRN4CL LRRTM1 LRTM2 LSG1 LSM6 LTA LTA4H LTB LTBP1 LTF LTK LTV1 LVRN LY6G5B LY6G6D LY86 LYRM1 LZTFL1 LZTS2 MACF1 MADD MAGEA1 MAGEA12 MAGEA2 MAGEA2B MAGEA4 MAGEA9 MAGEA9B MAGEB2 MAGEC1 MAGEH1 MAMDC2 MANEAL MAP2K5 MAP3K7CL MAP9 MAPK10 MARK3 MARK4 MARS1 MATK MB MBNL2 MBP MBTPS2 MCCC2 MCCD1 MCM8 MCTS1 MDH1 MDN1 MDP1 MECOM MED18 MED25 MED28 MED30 MED4 MEF2D MEFV MEIKIN MEIOSIN MEST METTL14 METTL15 METTL17 METTL18 METTL6 MFAP4 MGAT5B MGP MGST2 MICA MICB MICU3 MID1 MID1IP1 MID2 MLF1 MLH1 MLKL MLXIPL MMACHC MNAT1 MORC1 MORN3 MOS MOSPD3 MOV10 MOV10L1 MPG MPL MPZL3 MRE11 MRFAP1 MRFAP1L1 MRGPRG MROH7 MRPL1 MRPL50 MRPL53 MRPL58 MRPS10 MRPS15 MRPS18B MRPS21 MRPS25 MRRF MRS2 MSANTD1 MSH4 MSTO1 MT1E MTERF1 MTFMT MTIF2 MTLN MTMR11 MTMR8 MTREX MTRF1 MTTP MUC12 MUC3A MUC4 MUC5AC MUCL3 MVB12A MVP MX1 MX2 MXI1 MXRA7 MYBPHL MYC MYCN MYEOV MYH3 MYH6 MYH7 MYL3 MYL7 MYLK2 MYO15A MYO1G MYO7B MYOM3 MYOZ3 NAA11 NAALAD2 NAALADL1 NACA NAP1L5 NARS1 NAT10 NBN NBPF11 NCF1 NCR2 NDC80 NDST1 NDUFA1 NDUFB6 NDUFC2 NECAP1 NEDD8-MDP1 NEMF NES NEU2 NEU4 NEUROD1 NEUROD2 NFIX NFKBIZ NHERF4 NIBAN3 NIF3L1 NIPAL2 NKAPD1 NKX2-2 NKX6-3 NMBR NME9 NMT1 NOCT NOL12 NOL6 NOL7 NONO NOP10 NOP53 NOS3 NOTCH4 NOX4 NPAS4 NPHS1 NPIPA2 NPIPB12 NPLOC4 NPM3 NR0B2 NR2C2AP NR2F1 NRL NRXN3 NSA2 NSRP1 NSUN3 NT5DC4 NTF3 NTM NTRK2 NTRK3 NUDT17 NUDT19 NUDT5 NUF2 NUP107 NUP214 NUP58 NUP62CL NUP88 NUPR1 NUTM1 OLFM3 OLFML3 OMP OPA3 OPN1LW OPN4 OPRM1 OR14L1 OR3A2 OR51D1 OR6B2 OR6B3 ORC5 OS9 OSGEP OSR1 OTOP3 OVOL3 OXER1 OXSM P2RX1 PABIR3 PABPC5 PACRGL PACSIN2 PADI1 PADI6 PAFAH2 PAH PAN2 PANX3 PARP12 PASD1 PAX9 PBDC1 PBLD PBXIP1 PCCB PCDH11Y PCDH18 PCDHGC3 PCDHGC4 PCNX4 PCOLCE PCP4 PCP4L1 PCSK2 PCSK9 PCYT1B PDE4B PDE6B PDGFRA PDGFRB PDPN PDZD9 PDZK1IP1 PDZRN4 PEBP4 PEX3 PFDN1 PFDN5 PFDN6 PGAM2 PGLYRP2 PGLYRP3 PGLYRP4 PHGR1 PHYHD1 PI16 PIF1 PIGT PIH1D2 PIK3R4 PIN4 PIR PITPNM2 PIWIL4 PKD1L2 PKD2L1 PLA2G2E PLA2G3 PLAAT2 PLD4 PLEKHA4 PLEKHA6 PLEKHB1 PLEKHG4 PLEKHM3 PLGRKT PLPP7 PLPPR1 PLVAP PMVK PNLDC1 PNLIPRP2 PNMA8A POLR1F POLR2J2 POLR2M POLR3B POLR3C POM121 POM121C POM121L12 POM121L2 PON1 PON3 POP5 POTEF POTEH POTEJ POTEM POU2AF3 POU2F3 POU5F1B PPIL3 PPP1R10 PPP1R14D PPP1R15B PPP1R1C PPP1R8 PPP3R2 PPT1 PRAC1 PRAC2 PRAM1 PRCC PRDM1 PRDM11 PRDM6 PRDM9 PREPL PRIM1 PRIM2 PRKAR1A PRLR PROC PRODH2 PROX1 PROZ PRP4K PRPSAP1 PRR15L PRR20A PRR20B PRR20C PRR20D PRR20E PRR20G PRR23C PRR23E PRRX1 PRSS33 PRSS55 PRSS8 PRTN3 PSD4 PSENEN PSG1 PSG11 PSG2 PSG4 PSG7 PSG8 PSG9 PSKH2 PSMB10 PSMD3 PSMD5 PSPC1 PTCH1 PTGFR PTGIR PTGS1 PTH1R PTRH2 PTX4 PXN PYGM QARS1 QRFP QRSL1 R3HDML RAB17 RAB19 RAB29 RAB38 RAB3GAP1 RAB40AL RAB41 RAB6C RABL2A RABL3 RAD51B RAI2 RAPGEF5 RARS1 RASGRP4 RBBP5 RBBP9 RBFOX2 RBM18 RBM25 RBM28 RBM3 RBM34 RBM39 RBM41 RBM46 RBM47 RBMS2 RBMY1B RBMY1D RBMY1E RBMY1F RBMY1J RCC1 RCVRN RDH5 RDM1 REC114 REC8 RECQL5 REG1A REPIN1 RERG RETN RFC3 RFX4 RFX5 RGS5 RGS7BP RHCG RIGI RIMBP3 RIMBP3C RINT1 RIOK2 RIOX1 RIPK3 RLBP1 RLN3 RNASEL RNF111 RNF112 RNF113A RNF169 RNF183 RNF185 RNF186 RNF39 RNF43 RNF5 RNF7 ROBO2 RORC RPA2 RPAIN RPF1 RPH3AL RPL10L RPL21 RPL23 RPL24 RPL34 RPL37 RPL37A RPL5 RPL9 RPP14 RPS12 RPS29 RPS3 RPS6 RPS6KC1 RPS7 RPS9 RPSA2 RSL1D1 RSPH9 RTBDN RTL1 RTL4 RTN2 RTN4IP1 RTP3 RTRAF RTTN RUNX1T1 RUVBL1 RXFP4 S100A14 S100A3 S100B S100P S1PR3 SACK1A SAE1 SAMD13 SAP30BP SARS2 SATL1 SAXO1 SAYSD1 SBSN SCARA5 SCARF1 SCART1 SCFD2 SCGB1D2 SCGN SCIMP SCIN SCN4A SCN7A SCNM1 SCNN1D SCT SDAD1 SDHAF3 SEBOX SEC14L1 SEC14L3 SELENBP1 SELENOP SEMA4A SEMA5B SEMA6D SEPTIN1 SERPINA1 SERPINA2 SERPINA5 SERPINB5 SET SETD4 SETDB1 SF3B3 SFPQ SFT2D3 SFXN5 SGCA SGIP1 SGMS2 SH2B2 SH2D7 SH3BGRL SH3TC2 SHC3 SHF SHISA7 SHISAL1 SHLD1 SHLD3 SHOC1 SHOX SHOX2 SHPRH SHROOM4 SIGLEC12 SIGLEC5 SIGLEC7 SIGLEC8 SIGLEC9 SIKE1 SIRPB2 SIRT2 SIT1 SIX6 SLC15A3 SLC16A11 SLC17A8 SLC18B1 SLC1A5 SLC20A2 SLC22A11 SLC22A7 SLC22A8 SLC25A18 SLC25A31 SLC25A32 SLC25A44 SLC25A45 SLC25A48 SLC25A52 SLC25A53 SLC26A1 SLC26A2 SLC26A4 SLC27A5 SLC28A1 SLC2A5 SLC2A9 SLC33A1 SLC34A1 SLC35A2 SLC35B4 SLC35G4 SLC38A4 SLC38A5 SLC38A9 SLC39A12 SLC41A3 SLC4A1 SLC50A1 SLC52A3 SLC5A5 SLC6A16 SLC6A7 SLC7A9 SLC8A2 SLITRK2 SLITRK3 SMARCD2 SNAP23 SNAP25 SNCG SNRPC SNRPD1 SNRPF SNURF SOCS2 SOFU1 SOX14 SOX15 SOX4 SP100 SP110 SP7 SP8 SPAAR SPACA3 SPACA5 SPAG17 SPAG6 SPATA12 SPATA13 SPATA18 SPATA9 SPATC1 SPATC1L SPCS2 SPDYC SPEF1 SPEGNB SPG11 SPHKAP SPIN2B SPOCK2 SPOCK3 SPON1 SPRYD4 SRA1 SRC SREK1IP1 SRPRB SRRM5 SRSF8 SSPN SSR2 SSTR1 STAM STAP2 STARD10 STAT5A STEAP1 STEAP1B STEAP4 STH STK11IP STK31 STMND1 STRA6 STT3A STX1B STYK1 SULT1A1 SULT1A2 SULT1A3 SULT1A4 SULT1B1 SULT1C3 SUPT16H SUPT20HL2 SYCE1 SYCN SYSRN SYT1 SYT17 TAC3 TACC1 TACC2 TACR2 TAF1 TAF12 TAF1C TAF2 TARS2 TBATA TBC1D19 TBC1D28 TBC1D3G TBC1D3H TBC1D3L TBC1D8B TBCK TBL1X TCEAL8 TCEAL9 TCF23 TCF4 TCL1B TCN2 TCP10L TCP11X1 TCP11X2 TDRD1 TDRD15 TEKTIP1 TENT2 TEX12 TEX13D TEX19 TEX29 TEX35 TEX44 TEX48 TEX55 TFAP2E TFCP2 TFF1 TFF2 TFF3 TFR2 TGM1 THAP10 THOC3 THSD7A TIAL1 TIGD4 TIMM10B TIMM23 TK2 TKTL2 TLCD3B TLDC2 TLR9 TM4SF5 TMC2 TMEM106A TMEM114 TMEM119 TMEM126A TMEM139 TMEM14A TMEM161B TMEM213 TMEM230 TMEM233 TMEM238L TMEM239 TMEM26 TMEM33 TMEM39A TMEM40 TMEM42 TMEM87A TMEM89 TMEM92 TMF1 TMOD3 TMPRSS12 TMPRSS13 TMPRSS4 TMPRSS5 TMSB15A TMSB15B TMT1B TNC TNFRSF13B TNFRSF1A TNFSF10 TNRC18 TNRC6A TNS1 TNXB TOGARAM2 TOLLIP TOMM40L TOR1A TP53 TP53AIP1 TPD52L1 TPH1 TPH2 TPRX1 TPRX2 TPX2 TRAIP TRAM1L1 TREH TREM2 TREML4 TRIB3 TRIM10 TRIM15 TRIM16 TRIM17 TRIM23 TRIM27 TRIM29 TRIM31 TRIM58 TRIM6-TRIM34 TRIM61 TRIM72 TRIP11 TRMT10A TRMT2B TRMT6 TRPA1 TRPC3 TRPC5 TRPM1 TRPM7 TRPV1 TSLIG2 TSNAX TSPAN10 TSPAN12 TSPAN19 TSPOAP1 TSPYL5 TSSK1B TTC33 TTC5 TUBA1A TUBA3C TUBA4B TUBGCP3 TULP1 TUSC2 TVP23A TXNL4B TYROBP TYSND1 U2AF1L4 UBASH3A UBE2L3 UBE2U UBLCP1 UBN2 UBOX5 UBR1 UBR2 UBXN4 UBXN8 UFM1 UGGT2 UGT8 UMODL1 UNC13C UNC45A UNC5CL UPK1A UPK2 UPK3BL1 UPK3BL2 UPRT UQCC1 UQCC3 USE1 USP18 USP51 UTP14A UTP25 UTP3 VAMP8 VAV1 VCAN VCF2 VDAC1 VHLL VIL1 VILL VIPR2 VMO1 VMP1 VPREB1 VPS45 VPS50 VSIG10L VSIG10L2 VSX1 VSX2 VTA1 VWA5B1 WDPCP WDR13 WDR19 WDR46 WDR5 WDR74 WFDC1 WFIKKN2 WHR1 WNT2B WNT5A WWOX XAGE3 XIAP XKR6 XKRX XPNPEP2 XPOT XRRA1 XTBD1 YARS2 YKT6 YPEL4 ZBP1 ZBTB40 ZBTB8B ZC3H13 ZC3H6 ZC3H7B ZC3HAV1 ZCCHC12 ZCCHC8 ZCCHC9 ZDBF2 ZDHHC1 ZDHHC15 ZDHHC19 ZFHX2 ZFP57 ZFYVE16 ZFYVE26 ZGLP1 ZIM2 ZKSCAN4 ZKSCAN8 ZMYM3 ZMYND8 ZNF112 ZNF132 ZNF134 ZNF136 ZNF138 ZNF14 ZNF175 ZNF182 ZNF184 ZNF189 ZNF207 ZNF221 ZNF223 ZNF226 ZNF230 ZNF234 ZNF253 ZNF266 ZNF268 ZNF273 ZNF280C ZNF283 ZNF302 ZNF304 ZNF311 ZNF317 ZNF343 ZNF345 ZNF346 ZNF417 ZNF43 ZNF439 ZNF45 ZNF480 ZNF486 ZNF501 ZNF530 ZNF540 ZNF543 ZNF546 ZNF550 ZNF560 ZNF573 ZNF578 ZNF587 ZNF587B ZNF613 ZNF620 ZNF630 ZNF649 ZNF671 ZNF677 ZNF681 ZNF684 ZNF711 ZNF723 ZNF729 ZNF730 ZNF737 ZNF738 ZNF763 ZNF790 ZNF804A ZNF81 ZNF836 ZNF875 ZNF880 ZNF883 ZNF90 ZNF92 ZNF99 ZNG1B ZNG1E ZNG1F ZNHIT6 ZP1 ZRANB2 ZSCAN12 ZSCAN16 ZSCAN22 ZSCAN23 ZSCAN4 ZSWIM1 ZSWIM3 ZWINT
